Source: Rummagene, which extracts columns of genes from supplementary tables. Genes are given as human symbols even where the study used another organism, and not in the table's order.

Genes (6): CARD6 DEDD2 LMNB1 MEN1 PIK3R1 RNF11
Column: ERC110140.nxml--Selected_for_qPCR
Caption: as recurrently lost or gained by array CGH in the set of 21 LPTAs (**Table 5**)  Details and results for qPCR analysesGene locusChromosome 1RNF11Chromosome 5TERTCARD6PIK3R1APCLMNB1Chromosome 11MEN1Reference geneRNaseP

Paper: PMC3359501
